Gene lists read by software from the paper's tables and supplementary files (Rummagene). Names were converted to human gene symbols, whatever the organism studied; row order is not kept.

Genes (25): ANXA1, ANXA2, ARHGDIA, CALD1, CFL1, COL1A1, COL1A2, COL4A3, CTSD, DMBT1, FBN1, FGG, GSN, KRT19, KRT7, KRT8, LUM, PGK1, PLEC, PRDX1, TAGLN2, TGM2, TPM4, TUBA1A, VIM
Column: v1.xml-Table_1-Gene_symbol

Paper: PMC2711211
